Paper: PMC9909087
Gene lists read by software from the paper's tables and supplementary files (Rummagene). Names were converted to human gene symbols, whatever the organism studied; row order is not kept.

Column: 4256116.f1.docx-0-pyroptosis_genes
Caption: Table S1: pyroptosis-related genes archived from the GeneCards database  Click here for additional data file
Genes (155): SESN2, MRE11, BRD4, GBP1, DDX3X, NLRP1, ORMDL3, DPP9, TXNIP, ADORA2A, ADORA3, TP53, BST2, BNIP3, PECAM1, LYST, STING1, NLRP7, CTSV, JUN, ANO6, HMGB1, STAT3, BSG, NOS1, FGF21, UBR2, GSDMC, HUWE1, CRTAC1, IL1B, RIPK3, CEBPB, CARD8, CGAS, TLR9, PARP1, CASP5, POP1, VDR, NFE2L2, UBE2D2, ATF6, TREM2, GZMA, SDHB, LY96, HDAC6, NLRC4, FOXO3, CD274, BIRC3, PYDC2, IL18, PYCARD, APIP, VIM, NCR1, CASP9, ACE2, EEF2K, GSDME, SCAF11, GJA1, ZDHHC1, ELAVL1, SERPINB1, PRF1, NAIP, ALK, CLEC5A, MKI67, GZMB, MALT1, IRGM, PRTN3, IRF2, GLMN, CASP1, ANXA2, TLR2, UTS2, NFKB1, BTK, BIRC2, STK4, FOXP3, APOL1, NR1H2, MST1, TNF, MDM2, ASIC1, PANX1, PRDM1, MYD88, SIRT1, BECN1, CHI3L1, ADORA1, GBP5, EGFR, IL36B, NOS2, BCL2, IL1RN, NLRP6, IL36G, IRF1, SQSTM1, TP63, ZBP1, CTSG, CXCL8, TNFSF13B, IRF3, IL13, GSDMD, CASP8, GSDMB, IL13RA2, CAPN1, PTEN, MEFV, NEK7, NLRP9, IFI16, GSTO1, CASP4, CD14, TUBB6, TLR8, AGER, ADORA2B, APOE, GSDMA, DHX9, LRPPRC, AKT1, TRIM31, GPER1, NLRP3, AIM2, NLRP13, P2RX7, CASP6, DPP8, FADD, METTL3, TFAM, CASP3, TET2, CPTP, IL32, CAMP
